Source: Rummagene, which extracts columns of genes from supplementary tables. Genes are given as human symbols even where the study used another organism, and not in the table's order.

Genes (7): CCN2, CDX2, ID1, ID2, ID3, NANOG, RPS18
Column: NIHMS1576983-supplement-Supplementary_Material.docx-0-Gene
Caption: described [24,27,29]. Primer sequences and GenBank accession numbers for all targets are listed in **Supplemental Table (1)**

Paper: PMC7747478
